Paper: PMC5989658
Gene lists read by software from the paper's tables and supplementary files (Rummagene). Names were converted to human gene symbols, whatever the organism studied; row order is not kept.

Column: mmc3.xls-METTL8_PeakInGene-Symbol
Caption: METTL8 protein interacting partners, which account for a large proportion of the binding peaks (**Table S2**)  Table S2. RNAs Identified in PAR-CLIP, Related to Figure 4
Genes (578): CSNK1G3, PRKCI, AVL9, DDX39B, DBF4B, ARPC4-TTLL3, NECTIN3, PFAS, PLEKHA6, NDUFA12, UBE2E2, ARPP19, PLEC, MIMS1, RACK1, DROSHA, UBE4B, HASPIN, CEP295, POLE, HP1BP3, ZNF584, SYT5, SLC39A7, PDSS1, ZDHHC11, MTCL1, AKAP13, BSDC1, BRD4, TMTC3, PSMD1, DDX24, EIF4H, P4HB, CEP128, USP22, KMT2D, PPP2R2B, URI1, ZNF430, KANK1, NACC1, CR1L, TACC3, SLC29A2, ZNF862, LARP1, ZNF460, TROAP, TNRC18, NSUN2, SMOC1, HDGF, NFAT5, RANBP3, APP, CEBPZOS, H2AC17, SPATA6, TFCP2L1, PHKG2, ANKHD1, TBC1D22A, CPNE7, LUC7L3, PGRMC2, CLCN7, MIX23, HNRNPC, FSTL5, SUDS3, MAN2A1, MCPH1, DNMT1, SLC16A1, SLC39A14, SRRM2, FN1, NADK2, GATA2, JAKMIP1, GNA12, FSCN1, RHBDF2, ATRX, MED13L, SOAT1, RPRD1B, CDC42SE1, DGUOK, KIF1C, HFM1, HPCAL1, TPM4, ARID4B, FUBP1, PPFIBP1, IGFBP7, RPS9, PSME3, YARS1, PSPH, TMEM214, BAZ1B, ZNF804B, HDLBP, NUP62, OGT, RBM39, PPP1R15B, ARHGAP17, PEA15, CDK6, MKI67, TRAK1, MGA, ARL15, L3MBTL1, QSER1, ZC3H8, URB1, MSANTD1, ERI3, EPB41, HM13, CSNK1D, TTC4, BASP1, RPTOR, ASAP1, CAMTA1, SLC7A5, AK2, CMSS1, SNX5, PIGT, PRRC2A, MTHFD1L, NNT, HS6ST2, SLC71A1, MCM2, PRNP, TMEM11, PSMG4, ABL2, ATG7, SEC31A, ZNF543, LRMDA, KIAA2013, RPE, RPL27A, PPWD1, PDCD10, PPP3R1, CPAP, RAPGEF6, SCD, NPRL3, NFIA, YBX3, TBCD, MPZL1, ABL1, PVR, MBD6, CYSTM1, HOXA11, MAPKBP1, MCM4, RBM27, LRBA, C1QL1, TAS2R19, NAMPT, LRPPRC, SMURF1, PRKG1, ATP6V0C, NPIPA1, KIF2C, MSRB2, PCDHGA2, ARID1B, SERINC3, CKAP5, TAOK1, ZNF644, SLC19A2, UCK1, GTPBP10, TANC2, RBM14-RBM4, CDC42BPB, SLC31A1, SSU72, PODXL2, COLEC11, GNB1, AKR1B1, INPP5B, ANKRD11, EPRS1, MAX, PLOD1, TPBG, ZBTB20, PCNX1, COG4, CEP152, CTNNA3, ANKRD10, RER1, POFUT3, NCOA7, MYO1E, RNF145, SLC7A1, SF3B3, PARP12, SENP1, ATP6V0D1, ZZZ3, IRX3, LIMD1, TXNRD1, CDK13, PDE10A, PMF1-BGLAP, MAP4K5, ALMS1, ZMYND8, COPA, SLC38A1, IARS1, TRIO, TRIM28, CBFB, SHROOM1, PATL1, RANGAP1, UBE2H, CAST, TPCN1, SCML1, GAREM1, SH3PXD2A, PDPR, CSK, GPR161, FAM222B, VGLL4, STEAP3, NFIX, STAG1, PROSER1, AGGF1, DNAJC5, TBL1X, ATOSA, TICRR, DYM, PPARGC1A, LRP8, ANKRD30BL, ZNF407, AGO2, MYO9A, CDS2, EFNA5, VPS51, DOT1L, SHISA5, IDI1, H1-10, BRD1, TAB2, VCF1, UCK2, TOB2, CISD1, PSAT1, NSD2, CD46, ZYG11A, BRD2, RCC1, COX14, NOL8, AKAP11, PRRG1, FAF1, C6orf136, INPP5K, PHACTR1, FASTKD4, AKAP8L, GPT, GOLGA8B, PIGS, LAMB1, ZFTRAF1, PLCB1, DCUN1D2, MATR3, COL4A2, PIEZO1, EMC4, SRGAP2B, ERLEC1, ANKS1B, AARS1, GTF2IRD1, MELK, C6orf89, NARS2, PRPF6, UCHL5, RRM2, SCAF1, RREB1, C10orf143, TCTA, ALG2, DHFR, VPS13A, ZNF652, ZDHHC13, COX10, ZXDC, WWP1, MAPK7, METTL8, SNX9, FOXO3, SLC1A5, IL17RB, DAZAP1, NDUFA10, NCAPD2, COPS2, TXNRD2, KDM5C, NUF2, EIF4E, SAMD4A, FOXK2, TAB3, HNRNPL, TTLL3, ARIH2, ZFAND2A, TMBIM6, G6PD, CANX, GSDMB, SLC25A17, CLIP1, CEP170B, ENAH, CELSR3, UBE2Q1, LDHB, PDIA5, LAPTM4B, EDA, PHC3, SETD5, CEP95, CRAT, CD55, TPM2, DHX9, POLE3, ZNF3, PCMT1, RPL10, MSN, KCMF1, ZNF146, ANKHD1-EIF4EBP3, USP3, UBE3D, RALGPS2, ARF1, DNAJA3, SON, DBF4, NR3C1, ZBTB44, CYP1B1, ATAD2, ZNF473, RBM4, ATXN1, YTHDF1, GET4, NME1, ASAP2, SDHA, HR, PMF1, NCOA2, FOXN3, RPS10-NUDT3, FASN, POGZ, WAC, EYA3, TICAM1, NXF1, RNF213, GON4L, PLA2G4C, ANKRD52, ABI1, HIRA, MOV10L1, EIF2S3, DIAPH1, PRKAR2A, DPP9, CUX1, RBM6, CEP55, ADM5, KLHDC4, ZFP90, ARHGEF2, PHGDH, TADA2A, NEO1, TASOR2, ZNF189, MANEAL, ATN1, ITGAV, SEC61A1, SND1, ADD1, EIF3C, EIF5A, NPAS2, COL5A1, PKP4, CLCN5, TULP4, RAB35, MKLN1, TRIM24, DNAJC7, PAK6, PTMA, OBSCN, IFT46, ZNF230, KMT2B, PRPF8, PSMB8, ANO10, TOR1AIP1, GNAS, KSR2, PDHX, NIPBL, TMX3, DDX31, CBX3, ELOVL5, TM2D1, TANGO6, PKM, SLC30A6, IL11RA, ULK1, COTL1, MLLT1, SLC25A43, JADE3, JAK2, ZC3H4, PUM1, MED13, PRRC2B, LTAP1, AJUBA, MEF2D, AHRR, AKIRIN1, GOLPH3, VMP1, ATR, PEG10, DOCK3, FILIP1, WWC1, MATCAP2, EEF2, XG, SMARCC1, NPIPB5, ABCE1, EEF2K, EIF3CL, ASS1, SMIM12, USP53, TMEM161A, DIAPH3, EXOC4, BUB3, CSNK2A2, VAV2, TSPAN3, MTCL2, DDX17, CGGBP1, ESS2, DENND1A, FITM2, CHD2, SIK1, PLK1, SESN2, RAI1, SRRM1, PIGQ, VCL, ABHD14B, FRMD4B, TOP1, TDRD9, ZNF521, ATP1B3, PICALM, CHD7, ESPL1, PRKCA, ARID1A, FAM171A2, TMEM131, SLC6A6, BCL2L1, UBAP2, ATL3, BUD23, MTPN, FOXK1, PUS7, MED21, SLCO5A1, RASL10B, SLC35E1, MAPK1, H2AZ2, EPN2, SH2B3, SGMS1, TEX14, NOC2L, PXN, STK17A, TMPO, NOL10, YWHAQ, PRRC2C, USP30, BRD9, POFUT2, CLK1, GTPBP4, ANKLE2, SNX19, CAVIN1, MECOM, ARHGEF12
